Source: Rummagene, which extracts columns of genes from supplementary tables. Genes are given as human symbols even where the study used another organism, and not in the table's order.

Genes (12): JAK2, NOTCH1, KRAS, RHOA, STAT5B, TET2, RUNX1, STAT3, IDH2, DNMT3A, ASXL1, TP53
Column: ijms-26-06719.nxml-Table_2-Gene

Paper: PMC12294795
